Paper: PMC6539494
Source: Rummagene, which extracts columns of genes from supplementary tables. Genes are given as human symbols even where the study used another organism, and not in the table's order.

Column: ijms-20-02316.nxml--Unnamed_0
Caption: remains the top upstream regulator for all three subtypes, as determined by the Z-value (**Table 4**)  Z-value of the upstream regulators identified in each of the three clusters generated by Ingenuity Pathway Analysis (IPA). Significantly regulated genes were defined by fold>2.0 and p < 0.001. STAT1 and IRF1 had a Z value below 2 in only the CD8+/NK cellsTP53TP63NFATC2STAT1IRF1TP73STAT5BSTAT5A
Genes (8): IRF1 NFATC2 STAT1 STAT5A STAT5B TP53 TP63 TP73
